Paper: PMC9445988 (part 4 of 6)
Source: Rummagene, which extracts columns of genes from supplementary tables. Genes are given as human symbols even where the study used another organism, and not in the table's order.

Column: Table_3.XLSX-BP_PBMC_blue-Table_S3_BP_PBMC_blue_module_genes
Caption: kME| > 0.8 to screen genes in tissue-specific modules (Supplementary Figures 2, 3 and **Supplementary Table 3**)  Click here for additional data file
Genes (2449): A2M, AAK1, AASDHPPT, ABAT, ABCA13, ABCC11, ABCC3, ABCC4, ABCC8, ABCG4, ABI2, ABL2, ABO, ABTB3, ACADVL, ACBD3, ACD, ACKR5, ACO2, ACOT12, ACOT4, ACRBP, ACSF2, ACSL1, ACSL3, ACSL5, ACSL6, ACSM5, ACSS3, ACTL6A, ACTL6B, ACY1, ADAM11, ADAM15, ADAMTS15, ADAMTS20, ADCY1, ADD2, ADIPOR1, ADM, ADNP2, ADO, ADPRS, ADRB1, ADRB2, AEN, AFF2, AFF3, AFTPH, AGAP1, AGAP2, AGBL5, AGK, AGR3, AGT, AHI1, AHNAK, AHR, AIF1, AIFM1, AKAP11, AKAP12, AKAP6, AKAP9, AKIRIN1, AKT1, AKT2, AKT3, AKTIP, ALDH18A1, ALDH2, ALDH9A1, ALDOC, ALG11, ALG13, ALKBH7, ALMS1, ALOX5AP, ALPL, ALPP, AMHR2, AMPH, ANAPC1, ANGEL1, ANK2, ANK3, ANKLE2, ANKRD13D, ANKRD17, ANKRD26, ANKRD27, ANKRD28, ANKRD30B, ANKRD34C, ANKRD45, ANKRD46, ANO10, ANP32E, ANPEP, ANXA1, ANXA6, AOAH, AP2A2, AP2M1, AP4M1, APAF1, APBA2, APBA3, APBB2, APC, APC2, APH1A, APIP, APLP1, APOBEC4, APOC3, APOE, APOO, APP, APPBP2, APPL1, APPL2, AQP10, AQP9, ARAF, ARAP1, ARF3, ARFGAP2, ARFGEF2, ARFIP2, ARGLU1, ARHGAP17, ARHGAP18, ARHGAP29, ARHGAP4, ARHGAP5, ARHGAP9, ARHGDIB, ARHGEF1, ARHGEF12, ARHGEF17, ARHGEF19, ARHGEF9, ARK2N, ARL3, ARL4A, ARL4C, ARL5A, ARL6IP1, ARMCX3, ARPC2, ARPP19, ART1, ARVCF, ASAP1, ASAP2, ASAP3, ASB14, ASB15, ASB2, ASCC2, ASPH, ASS1, ATAD2B, ATAD3A, ATG16L2, ATG2A, ATG2B, ATOX1, ATP13A1, ATP1A2, ATP1B1, ATP2A2, ATP2B1, ATP2B3, ATP2C1, ATP6V0E2, ATP6V1G1, ATP8A1, ATP9A, ATRIP, ATRN, ATRX, ATXN10, ATXN7L1, AVL9, B3GALNT1, B4GALT3, B4GALT6, B4GALT7, B9D1, BAHCC1, BAK1, BANK1, BAZ1A, BBS9, BCAN, BCCIP, BCKDK, BCL2L1, BCL2L12, BCOR, BDH1, BECN1, BEGAIN, BEX1, BEX4, BGN, BID, BIRC3, BLK, BLNK, BLTP1, BLTP3B, BMERB1, BMF, BNIPL, BPTF, BRCC3, BRME1, BRPF1, BTBD1, BTBD3, BTK, BTLA, BTN3A3, BTRC, BUB3, C10orf53, C10orf71, C11orf42, C11orf68, C12orf42, C12orf60, C14orf39, C14orf93, C18orf21, C18orf54, C19orf18, C19orf53, C19orf73, C1QTNF6, C1QTNF7, C1orf162, C1orf21, C1orf50, C1orf87, C2CD2, C2CD2L, C2CD3, C2orf15, C2orf42, C5orf22, C6orf118, C6orf52, C9orf152, C9orf78, CA11, CA5B, CACNA1G, CACNB2, CACNG2, CADM3, CADPS, CALR3, CAMK1, CAMK2B, CAMK2N1, CAMTA1, CAMTA2, CANX, CAP2, CAPN1, CAPNS2, CAPRIN1, CAPRIN2, CAPZA2, CAPZA3, CARD11, CARHSP1, CASD1, CASP1, CASP14, CASP2, CASP4, CATSPER3, CAVIN2, CBFB, CBLL2, CBY1, CCBE1, CCDC134, CCDC14, CCDC18, CCDC47, CCDC69, CCDC91, CCDC92, CCDC93, CCL26, CCM2, CCNB3, CCND3, CCNDBP1, CCNK, CCNO, CCNT1, CCR2, CCR7, CCT5, CCT8L2, CD14, CD2, CD200, CD200R1, CD300LB, CD300LF, CD36, CD37, CD44, CD55, CD59, CD6, CD68, CD69, CD7, CD74, CD86, CD96, CDA, CDC14C, CDC25B, CDC37, CDC42BPA, CDC50A, CDC7, CDCA5, CDCA7, CDH11, CDH18, CDH22, CDH4, CDIPT, CDK2AP2, CDKN2AIP, CEBPA, CEBPG, CEMP1, CEND1, CENPB, CENPH, CENPM, CENPO, CENPT, CEP135, CEP152, CEP350, CEP63, CFAP107, CFAP251, CFD, CFDP1, CGGBP1, CGREF1, CHAC2, CHCT1, CHD5, CHFR, CHGB, CHIC2, CHL1, CHMP1A, CHN1, CHPF2, CHRNB2, CHST10, CHST12, CHST2, CHST7, CHSY1, CIB1, CISD1, CIT, CITED4, CKMT1A, CLASP2, CLCN3, CLCN4, CLCN7, CLDN14, CLEC12A, CLEC12B, CLEC16A, CLEC3A, CLEC4C, CLEC4F, CLIP1, CLIP2, CLIP3, CLIP4, CLK4, CLP1, CLPS, CLTC, CLTRN, CLU, CMPK1, CMTM2, CMTM3, CMTM7, CMTM8, CNIH4, CNN2, CNNM3, CNPY2, CNPY3, CNPY4, CNR1, CNTN1, CNTNAP1, COG4, COL12A1, COL25A1, COL6A1, COMMD6, COPB1, COPS2, COQ2, CORO1B, CORO2B, COTL1, COX6A2, COXFA4L3, CPA6, CPEB1, CPLANE1, CPNE3, CPNE6, CPO, CPOX, CPVL, CRABP1, CRCP, CREB5, CREBL2, CREBZF, CRIM1, CRISPLD2, CRMP1, CRTAC1, CSDC2, CSDE1, CSF1R, CSF3R, CSK, CSNK1A1, CSNK1G1, CSRNP2, CSRNP3, CST9, CSTB, CSTL1, CTDSP1, CTNNB1, CTR9, CTSA, CTSS, CTSW, CUL3, CUL7, CUTC, CUX1, CXCR4, CXorf38, CYB5B, CYBA, CYBB, CYBC1, CYP20A1, CYP39A1, CYP4F3, CYP8B1, CYRIA, CYSLTR1, DAB1, DAPP1, DBNDD1, DCAF15, DCAF16, DCAF6, DCAF7, DCLK1, DCLK2, DCLRE1A, DCLRE1C, DCTN1, DCTN6, DCUN1D4, DDAH1, DDI1, DDIT3, DDIT4, DDRGK1, DDT, DDX21, DDX24, DDX51, DECR1, DEDD2, DEF6, DEF8, DEFB108B, DEFB114, DEFB119, DEFB123, DENND2A, DENND2C, DENND4B, DENND5B, DFFB, DGCR6L, DGKI, DHCR24, DHRS11, DHRS12, DHX16, DHX34, DIAPH1, DIP2C, DIRAS2, DIS3, DIXDC1, DKC1, DKK3, DLD, DLG1, DLG3, DLGAP1, DLK2, DLX6, DMC1, DMGDH, DMRT2, DMXL1, DMXL2, DNA2, DNAH8, DNAI2, DNAI3, DNAJB1, DNAJB4, DNAJC1, DNAJC11, DNAJC12, DNAJC15, DNAJC16, DNAJC6, DNAJC9, DNASE1, DNM1, DNM1L, DNM3, DNMT1, DOCK1, DOCK10, DOCK11, DOCK4, DOCK8, DOCK9, DOHH, DOLK, DPY30, DPYD, DPYSL2, DPYSL4, DRC11, DRC2, DRC4, DRC9, DSE, DST, DSTYK, DTNA, DTWD1, DTX2, DTX4, DUSP1, DUSP12, DUSP18, DUSP9, DYNC1I1, DYNLL1, DYRK2, DZIP1, DZIP3, E2F2, E2F5, E4F1, EAPP, ECHDC2, ECPAS, EDARADD, EDC3, EDC4, EDEM2, EDEM3, EEF1A2, EEF1AKMT2, EFEMP2, EFNA4, EFR3A, EFS, EHD1, EHD4, EID1, EIF2AK3, EIF2S1, EIF3A, EIF3B, EIF3E, EIF3F, EIF3G, EIF3I, EIF3J, EIF3M, EIF4B, EIF4E2, ELAVL2, ELAVL3, ELF1, ELF4, ELP1, EMID1, EML3, EML4, EMP3, ENAM, ENDOD1, ENOPH1, ENOX1, ENTPD4, ENTPD6, ENTREP2, EPHB4, EPHX2, EPS15, ERBB4, ERC1, ERC2, ERG28, ERI2, ERI3, ERICH1, ERLIN2, ERMAP, ERP29, ESAM, ESCO2, ESF1, ETFA, ETHE1, ETS1, EVI2B, EVI5, EVL, EXOC5, EXOG, EXOSC8, F2R, FABP7, FAH, FAIM2, FAM107A, FAM110B, FAM114A1, FAM114A2, FAM117A, FAM120C, FAM131A, FAM131B, FAM135A, FAM13A, FAM13B, FAM149A, FAM149B1, FAM162A, FAM168A, FAM169A, FAM174B, FAM184A, FAM20A, FAM24A, FAM3A, FAM3B, FAM47A, FAM47B, FAM50A, FAM76A, FAM89B, FAM9B, FANCD2, FARSA, FASTKD2, FAT1, FBP1, FBRS, FBXL13, FBXL7, FBXO17, FBXO41, FBXO42, FBXO43, FBXO9, FCER1A, FCER1G, FCF1, FCGR2A, FCGRT, FCN1, FCRL1, FCRL3, FERMT2, FES, FGD1, FGD3, FGF10, FGF2, FGFR1, FGFR2, FGGY, FGL2, FHOD1, FIG4, FKBP15, FKBP3, FLAD1, FLG2, FLI1, FLOT2, FMR1, FOS, FOXB1, FOXN3, FOXO1, FOXR2, FOXRED2, FRMD4A, FRY, FSIP1, FUS, FUT7, FUT9, FUZ, FXR2, FXYD5, FYB1, FZD2, FZD3, FZD8, G3BP1, G3BP2, GAB3, GABBR1, GABBR2, GABPB1, GABRA1, GABRB2, GABRD, GABRG2, GAD2, GAK, GALK1, GALM, GALNS, GALNT2, GALNT3, GAP43, GARIN3, GARRE1, GAS2L3, GATA1, GATC, GBGT1, GBP4, GBP5, GCC2, GDAP2, GDI1, GET1, GFAP, GFI1B, GFOD2, GFPT2, GGA1, GGNBP2, GGT5, GIGYF2, GIMAP2, GIMAP4, GIMAP6, GIMAP7, GIMAP8, GIN1, GINS1, GJA10, GJC2, GLE1, GLP1R, GLRX3, GLRX5, GLS, GLUL, GLYCTK, GMDS, GMPR, GNAI1, GNAI2, GNAO1, GNB3, GNB5, GNG3, GNL3L, GNS, GOLGA4, GOLIM4, GOLM1, GOT1, GP9, GPATCH2, GPC1, GPC2, GPI, GPM6A, GPN3, GPR107, GPR156, GPR160, GPR174, GPR34, GPR55, GPR65, GPRASP1, GPRC6A, GPSM3, GPX1, GRAMD1B, GRAMD4, GRAP, GRIA1, GRIA2, GRIN2C, GRM1, GRM3, GRN, GSDMB, GSK3A, GSPT2, GSS, GSTCD, GSTK1, GSTP1, GTF2E2, GTF3C5, GTPBP6, GUCY1B1, GUSB, GYPC, GZMH, H1-2, H2AC25, H2AC6, H2AJ, H2AZ2, H2BC1, H2BC11, HADH, HARS2, HASPIN, HAUS5, HAVCR2, HBQ1, HBS1L, HCLS1, HCST, HDAC1, HDAC6, HDAC7, HDDC2, HDGFL3, HDHD3, HDLBP, HEATR6, HEBP2, HECA, HELB, HEMK1, HEMK2, HERC1, HGS, HINFP, HIPK1, HIRA, HIRIP3, HIVEP2, HJV, HLA-DMA, HLA-DMB, HLA-DPA1, HLA-DRA, HLF, HLTF, HMCN1, HMG20B, HMGN1, HNRNPA0, HNRNPA2B1, HNRNPA3, HNRNPAB, HNRNPH1, HNRNPH3, HNRNPR, HNRNPU, HNRNPUL1, HOMER1, HOXB13, HRH3, HRK, HS3ST1, HSD17B10, HSD17B14, HSPA12A, HSPA13, HSPA6, HSPA9, HSPB1, HTR3C, HTR5A, HTRA1, HTT, HUWE1, IARS1, ICAM2, ICAM3, IDH2, IER3IP1, IFI35, IFI44, IFI44L, IFI6, IFIH1, IFNAR2, IFNGR1, IFT38, IFT54, IFT70A, IFT88, IGF1R, IGF2BP2, IGF2R, IGFALS, IGFBP3, IGFBP6, IGSF6, IHO1, IKBKB, IKBKE, IKBKG, IKZF5, IL10RA, IL10RB, IL11RA, IL13RA1, IL18, IL18BP, IL18RAP, IL1R2, IL20RA, IL27RA, IL2RB, IL32, IL38, IL4R, IL6ST, IL7R, IMP4, IMPA1, IMPA2, IMPDH1, INA, INO80D, INPP5D, INPP5J, INPP5K, INTS15, INTS3, INTS5, INTS6, IP6K1, IP6K2, IPO5, IPO7, IQCE, IQCF2, IQCK, IRF1, IRF2BP1, IRF3, IRF8, ISCA1, ISCU, ISG20, ISG20L2, ITFG1, ITFG2, ITGA2B, ITGA5, ITGA8, ITGAL, ITGAM, ITGAV, ITGB1, ITGB2, ITIH5, ITK, ITLN1, ITPR3, IZUMO1, JPT1, JRK, KANK1, KANK3, KARS1, KAT2A, KAT5, KATNIP, KBTBD8, KCMF1, KCNA7, KCNAB2, KCNC1, KCND3, KCNH6, KCNJ8, KCNK1, KCNK17, KCTD20, KCTD5, KDM5A, KDM5B, KIF16B, KIF1A, KIF2A, KIF2B, KIF3A, KIF3C, KIF5B, KIF5C, KIFAP3, KIRREL2, KLC1, KLC2, KLF17, KLF2, KLF6, KLHDC10, KLHL14, KLHL35, KLHL6, KLRB1, KLRC1, KLRF1, KPNA1, KRI1, KRR1, KRT81, KRT83, KRT86, KRTAP13-1, KRTAP19-1, KRTAP19-3, KRTCAP2, L3MBTL3, LACTB, LAIR1, LAMP2, LANCL1, LANCL2, LAP3, LAPTM4A, LAPTM5, LAT, LAT2, LBR, LCN2, LDLR, LEF1, LENEP, LEP, LFNG, LGALS12, LHFPL1, LHFPL2, LHX9, LILRA5, LILRA6, LILRB1, LIMCH1, LIME1, LIMS1, LIN28B, LIN37, LITAF, LLPH, LMO1, LONP1, LPAR1, LPCAT3, LPCAT4, LPIN1, LPXN, LRCH4, LRP3, LRP4, LRP6, LRRC18, LRRC25, LRRC40, LRRC42, LRRC47, LRRC59, LRRIQ1, LRRK2, LRRN2, LRRTM2, LSM10, LSM14A, LST1, LTB, LUC7L, LY6E, LY6K, LYAR, LYG2, LYL1, LYLDT1, LYN, LYZ, MACF1, MACIR, MAD1L1, MAD2L1BP, MAEL, MAGIX, MAGOH, MAGOHB, MAK16, MAMLD1, MAN1A2, MANBA, MAP1A, MAP1B, MAP1S, MAP2, MAP3K1, MAP3K12, MAP3K13, MAP3K14, MAP3K15, MAP3K8, MAP4, MAP7D1, MAPK10, MAPK12, MAPKAPK2, MAPKAPK3, MAPKBP1, MAPT, MARF1, MARK1, MARK4, MAST1, MAST4, MBD1, MBD3L1, MBD4, MBNL2, MBNL3, MBOAT2, MBOAT7, MBTPS2, MCAM, MCCC1, MCF2L, MCM5, MCM7, MCM8, MCOLN2, MDFIC, MEA1, MEAF6, MECR, MED1, MED13, MED13L, MED14, MED16, MED17, MED23, MED24, MED7, MEF2A, MEGF6, MEGF8, MEGF9, MEPCE, MEST, METRN, METTL13, METTL8, METTL9, MEX3C, MFF, MFNG, MFSD6, MGAT1, MGMT, MIA3, MICAL2, MICAL3, MIDN, MIER2, MIF, MIF4GD, MIIP, MINDY1, MINDY3, MINK1, MIPEP, MIS12, MKNK2, MLEC, MLF2, MLKL, MLLT11, MLXIPL, MMADHC, MMP15, MMP25, MMS19, MNDA, MNX1, MOCS2, MOGAT3, MOGS, MORN1, MPDZ, MREG, MRNIP, MRPL11, MRPL23, MRPL44, MRPL54, MRPS14, MRPS18A, MRPS6, MRPS7, MSH3, MSL3, MT3, MTCH2, MTDH, MTF1, MTF2, MTHFD2, MTMR1, MTMR14, MTUS2, MUCL3, MUL1, MX1, MXD1, MYCBP2, MYD88, MYG1, MYH10, MYH9, MYL4, MYL6B, MYLIP, MYO15B, MYO1F, MYO1G, MYO6, MYO9B, MYT1L, MZF1, N4BP2, N4BP2L2, NAAA, NAALADL1, NAB2, NACAD, NADSYN1, NAE1, NAGK, NALF2, NAP1L2, NAP1L3, NAP1L4, NBAS, NBEA, NBEAL2, NCAM1, NCAN, NCAPG2, NCF4, NCKAP1, NCOR1, NDFIP1, NDRG3, NDRG4, NDUFA5, NDUFS1, NDUFS2, NEBL, NECAB3, NECAP2, NEDD4L, NEFM, NEK9, NEU3, NEXN, NFASC, NFKBIA, NFKBIZ, NFU1, NFYB, NGF, NHEJ1, NHERF1, NINJ1, NINJ2, NINL, NIPAL2, NIPSNAP1, NISCH, NIT2, NKAIN1, NKIRAS2, NKX2-5, NLGN4X, NME4, NMNAT1, NMNAT2, NOL12, NOL6, NOL8, NOLC1, NOS1AP, NOS3, NOTCH1, NOVA1, NPDC1, NPL, NPM1, NPTN, NPTX2, NR1D1, NR1H2, NRCAM, NRN1, NRSN2, NRXN1, NRXN2, NSD2, NSL1, NT5M, NTN3, NTRK2, NTRK3, NUBP1, NUBPL, NUDT1, NUDT14, NUDT18, NUP210, NUP210L, NUP214, NUP37, NUPR1, NXN, NXPH3, NYNRIN, OAS1, OAS2, OBI1, OBSCN, OBSL1, ODAD4, ODR4, OFD1, OGA, OGDHL, OLA1, OPA1, OPA3, OPCML, OPHN1, OPRK1, OR10A3, OR10A4, OR2K2, OR51E1, OR51I2, OR51M1, OR5L2, OR5P2, OR5P3, OR8B8, OR8D2, ORAI2, ORAI3, OS9, OSBPL5, OSBPL7, OSCAR, OSGIN1, OSGIN2, OSTF1, OTUD7B, OXCT1, OXGR1, OXSR1, P2RY10, P2RY13, P4HTM, PAAF1, PACS2, PADI4, PAFAH1B1, PAK2, PALB2, PANK3, PARL, PARP12, PARP15, PARP2, PARP4, PARP9, PARVB, PARVG, PATZ1, PAX6, PBRM1, PBX4, PCDH1, PCGF2, PCGF3, PCID2, PCIF1, PCLO, PCNT, PCP4, PCSK2, PCSK5, PCSK7, PDCD2, PDCL2, PDCL3, PDE5A, PDGFRL, PDHX, PDIA2, PDS5A, PDS5B, PDZD2, PDZD7, PEA15, PECAM1, PEG10, PEX6, PFKM, PFN1, PFN2, PGAP3, PGBD2, PGBD5, PGD, PGLYRP1, PGS1, PHKA1, PHKA2, PHLPP1, PHOSPHO1, PHYHIP, PI4KA, PI4KB, PIBF1, PICK1, PIGA, PIGW, PIH1D1, PIK3AP1, PIK3CG, PIK3IP1, PILRA, PIM1, PIM2, PIP4K2A, PIP4K2B, PITPNA, PITPNM1, PKHD1, PKHD1L1, PLA2G15, PLAAT3, PLAAT4, PLAC8, PLB1, PLCH1, PLCH2, PLEK, PLEKHA6, PLEKHB2, PLEKHG3, PLEKHG4, PLEKHO1, PLEKHO2, PLK1, PLLP, PLOD1, PLPBP, PLXNA2, PLXNB1, PMM2, PNKP, PNLIPRP3, PNMA1, PNMA8A, PNO1, PNPO, PNRC1, PODNL1, POFUT1, POGZ, POLE4, POLM, POLR1C, POLR1D, POLR1E, POLR2K, POLR3GL, POMP, POU2F2, POU3F2, PPAT, PPBP, PPDPF, PPDPFL, PPFIA2, PPFIA3, PPIH, PPM1F, PPM1H, PPME1, PPP1R12B, PPP1R14B, PPP1R1A, PPP1R9A, PPP2R5B, PPP3CA, PPP3CB, PPP4C, PPRC1, PRDM12, PRDM2, PRDM7, PREPL, PRICKLE3, PRKAA2, PRKACA, PRKACB, PRKAG1, PRKCD, PRKCH, PRKCZ, PRKD2, PRKX, PRMT8, PROK2, PROKR2, PRPF31, PRPF40A, PRR14, PRR16, PRR7, PRRC1, PRSS35, PRUNE2, PSAP, PSMA8, PSMB8, PSMB9, PSMC3, PSMD1, PSMD12, PSMD7, PSME4, PSMF1, PSMG1, PSMG2, PSTPIP1, PSTPIP2, PTCD3, PTGER4, PTGIR, PTGS1, PTPN1, PTPN11, PTPN21, PTPRB, PTPRD, PTPRM, PTRH1, PURA, PYCARD, PYGL, PYHIN1, R3HDM1, R3HDM2, RAB11A, RAB11B, RAB11FIP1, RAB14, RAB1A, RAB26, RAB27A, RAB2A, RAB33A, RAB3A, RAB42, RAB43, RAB5A, RAB6B, RAB7A, RAB8A, RABGAP1L, RAC2, RAD9A, RAD9B, RAET1E, RALGAPA1, RALGAPB, RANBP9, RANGRF, RAP1GAP, RAPGEF1, RAPGEF4, RAPGEF5, RARA, RARRES2, RASA3, RASGRP2, RASGRP4, RASSF2, RASSF6, RBCK1, RBL2, RBM12B, RBM19, RBM22, RBM26, RBM38, RBM39, RBM41, RBM42, RBM6, RBM8A, RBP2, RBP7, RBPJ, RBPJL, RBX1, RC3H2, RCAN2, RCBTB1, RCC1, RCL1, RCSD1, REDIC1, REEP2, REG4, RENBP, RETREG1, RETREG2, RETREG3, REV1, REV3L, RFNG, RFX2, RFX6, RFXANK, RGL2, RGP1, RGS10, RGS17, RGS19, RGS22, RGS5, RHBDF2, RHOC, RHOD, RHOG, RIMS1, RIMS2, RIOK2, RIPK1, RIPK3, RIT2, RMC1, RMI1, RMND5A, RMND5B, RNASE2, RNASE6, RNASEH1, RNASEH2B, RNF103, RNF111, RNF115, RNF135, RNF139, RNF146, RNF170, RNF187, RNF19B, RNF208, RNF216, RNF220, RNF24, RNFT2, ROGDI, ROPN1L, RPA1, RPAP2, RPAP3, RPH3A, RPL11, RPL17, RPL19, RPL35A, RPL4, RPLP2, RPRD1A, RPRD2, RPS16, RPS29, RPS6KA6, RPS6KB1, RPS6KB2, RPS9, RPUSD2, RPUSD4, RRM1, RRP1, RRP15, RRP9, RSL24D1, RSRC2, RTF1, RTL10, RTL8A, RTL8C, RTN1, RTN4, RUFY3, RUNDC3A, RUNDC3B, RUNX3, RUSC2, RXRB, RYBP, RYR2, S100A10, S100A11, S100A6, S100A8, S100A9, S1PR2, S1PR5, SAE1, SAMD3, SAMM50, SAMSN1, SAP30, SARS2, SART3, SCAMP5, SCAP, SCD, SCG3, SCG5, SCN1A, SCN1B, SCN2A, SCN3A, SCN8A, SCPEP1, SDC2, SDC4, SDF2L1, SEC13, SEC22B, SEC23A, SEC24A, SEC31A, SEC31B, SEC61A1, SEC61A2, SEC62, SECISBP2L, SELENOT, SEMA3F, SERINC1, SERPINA1, SERPINB1, SERPINB6, SERTAD1, SERTAD2, SETD1B, SETD5, SEZ6L, SEZ6L2, SF3B4, SFN, SGCB, SGK1, SGSM3, SH2B1, SH2D1B, SH2D3C, SH3GL2, SH3GL3, SH3GLB2, SHBG, SHC1, SHCBP1, SHFL, SHMT2, SHOC1, SHOC2, SHPK, SIDT2, SIGLEC1, SIGLEC10, SIGMAR1, SIK2, SINHCAF, SIPA1L1, SIRPA, SIRPB2, SIRT3, SIVA1, SKIC2, SKIC3, SKP1, SLA2, SLAMF6, SLAMF9, SLC12A4, SLC12A5, SLC12A9, SLC15A3, SLC17A7, SLC18A3, SLC1A1, SLC1A3, SLC1A6, SLC20A2, SLC22A16, SLC22A4, SLC22A5, SLC23A2, SLC25A15, SLC25A32, SLC25A37, SLC25A38, SLC25A4, SLC26A6, SLC27A3, SLC30A10, SLC30A8, SLC31A1, SLC31A2, SLC35A5, SLC35E2B, SLC37A1, SLC37A2, SLC38A10, SLC38A7, SLC39A1, SLC44A4, SLC46A3, SLC4A3, SLC4A4, SLC5A8, SLC66A3, SLC6A1, SLC75A1, SLC7A11, SLC7A3, SLC7A8, SLC8A1, SLC8A2, SLC9A6, SLCO3A1, SLIT3, SLITRK5, SMAD1, SMAD2, SMAGP, SMARCA1, SMARCAL1, SMC2, SMC3, SMC5, SMNDC1, SMPD2, SMUG1, SMURF2, SNAP25, SNCG, SNRNP25, SNRNP27, SNRNP70, SNRPG, SNTB1, SNUPN, SNX17, SNX27, SOBP, SOD2, SOFU1, SON, SORD, SOX21, SOX3, SP110, SP2, SP8, SPAG17, SPARC, SPART, SPATA18, SPATA19, SPATS2L, SPEF1, SPEM2, SPI1, SPINK6, SPINK7, SPINT2, SPMIP8, SPOCK2, SPOCK3, SPRED2, SPSB3, SPTAN1, SPTBN4, SRCAP, SRD5A1, SRD5A3, SRPK2, SRPK3, SRRD, SSBP2, SSBP3, SSH1, SSX2IP, ST6GALNAC1, ST6GALNAC4, ST8SIA5, STAMBP, STAT1, STAT2, STAT5A, STAU1, STK17B, STK4, STK40, STMN2, STN1, STRADA, STX11, STX18, STX2, STX5, SUCLA2, SUCLG2, SUCNR1, SULT4A1, SUPT4H1, SUPT7L, SUSD1, SUSD3, SUV39H2, SV2A, SVEP1, SYCN, SYK, SYNC, SYNE1, SYNGR1, SYNGR3, SYNJ1, SYP, SYPL1, SYT1, SYT17, SYTL1, SYTL3, TACC3, TACO1, TAF11, TAF1D, TAF1L, TAF4, TAF7, TAF9B, TAGAP, TAGLN2, TAGLN3, TALDO1, TANC2, TAP2, TAPBP, TAPBPL, TAPT1, TARP, TAS2R38, TAS2R39, TBC1D12, TBC1D2, TBC1D22B, TBC1D5, TBC1D9B, TBCEL, TBK1, TBL1X, TBX18, TBX22, TBXAS1, TCEAL1, TCEAL2, TCF25, TCF3, TCF4, TCTN1, TCTN3, TDG, TDRD10, TECPR2, TEDC2, TEKT1, TENT5D, TESK1, TEX101, TEX28, TEX55, TGFB2, TGFBI, TGFBR2, TGFBR3, TGFBRAP1, TGM7, TGS1, THEM5, THG1L, THNSL2, THRA, THY1, TIMCC, TIMM8B, TIMP3, TINF2, TIPE1, TIPE2, TIRAP, TKT, TLR1, TLR5, TLR7, TLR8, TM7SF3, TM9SF3, TMBIM4, TMBIM6, TMC1, TMCC2, TMCO2, TMCO6, TMED1, TMED3, TMEM101, TMEM106A, TMEM123, TMEM127, TMEM131, TMEM132A, TMEM134, TMEM135, TMEM151B, TMEM158, TMEM165, TMEM176B, TMEM184C, TMEM186, TMEM187, TMEM204, TMEM208, TMEM209, TMEM214, TMEM33, TMEM39A, TMEM43, TMEM45B, TMEM53, TMEM59L, TMEM60, TMEM71, TMEM86B, TMEM87A, TMOD4, TMPRSS11B, TMPRSS13, TMUB2, TMX1, TMX4, TNFAIP3, TNFAIP6, TNFRSF10A, TNFRSF1A, TNFRSF8, TNFSF10, TNFSF13B, TNFSF14, TNIP1, TNK1, TNK2, TNKS, TOB2, TOGARAM1, TOM1L2, TOMM40, TOP1, TOP6BL, TOPORS, TOR1A, TOR2A, TOX3, TOX4, TP53BP1, TP53RK, TPD52L2, TPPP, TPPP3, TPSB2, TPST2, TRAF3IP3, TRAK1, TRAM1, TRAPPC10, TRAPPC14, TRAPPC6A, TRAPPC9, TREML1, TRH, TRIL, TRIM2, TRIM21, TRIM27, TRIM37, TRIM42, TRIM56, TRIM68, TRIP4, TRMT1, TRMT11, TRMT112, TRMT2A, TRMT2B, TRMT61A, TRNAU1AP, TSG101, TSKS, TSLIG2, TSPAN10, TSPAN32, TSPAN33, TSPAN7, TSPYL1, TSPYL2, TSPYL4, TSPYL5, TSR2, TSSC4, TSSK4, TST, TTC28, TTC33, TTC38, TTC9, TTLL4, TTLL6, TTPAL, TUBA1A, TUBA1B, TUBA3C, TUBA4A, TUBA8, TUBB1, TUBB2A, TUBB2B, TUBD1, TUBGCP3, TUBGCP4, TULP1, TUSC3, TUT1, TUT7, TWF2, TXK, TXLNA, TXNDC8, TXNRD2, TYK2, TYRO3, TYROBP, U2AF2, UBA1, UBA2, UBA3, UBA5, UBAC1, UBAP2, UBE2D2, UBE2J1, UBE2K, UBE2L6, UBE2M, UBE2O, UBE2Q1, UBE4A, UBFD1, UBP1, UBR5, UBTD1, UBXN1, UBXN2B, UBXN7, UCHL1, UCKL1, UCN3, UCP2, UEVLD, UFC1, UFSP2, UHRF1, ULBP3, UNC13B, UNC13D, UNC45B, UPF1, UPF2, UPP1, USE1, USP11, USP19, USP22, USP25, USP26, USP27X, USP33, USP46, USP47, USP7, USP9X, UTP18, UTP3, UTP6, VAMP2, VAMP5, VAMP8, VASP, VCL, VEGFA, VEGFB, VENTX, VGLL2, VHL, VIPR1, VLDLR, VMO1, VN1R2, VNN2, VPS13D, VPS26A, VPS26C, VPS28, VPS35L, VPS52, VRK3, VSIG1, VSNL1, WARS2, WAS, WASF1, WASF2, WASF3, WASHC4, WASHC5, WBP4, WDFY3, WDR3, WDR47, WDR7, WDR74, WDR91, WFDC1, WFDC11, WIPF2, WNK1, WNT8A, XAB2, XKRX, XPNPEP1, XPO7, XPOT, XTBD1, YARS2, YES1, YIF1A, YIF1B, YIPF3, YKT6, YLPM1, YOD1, YWHAE, YY1AP1, ZAP70, ZBED5, ZBP1, ZBTB17, ZBTB3, ZBTB32, ZBTB38, ZBTB43, ZC3H10, ZC3H11D, ZC3H13, ZC3H14, ZC3H15, ZC3H3, ZC3H7B, ZC3HAV1, ZC4H2, ZCCHC13, ZCCHC2, ZCCHC7, ZCCHC9, ZDHHC17, ZDHHC18, ZDHHC7, ZEB2, ZER1, ZFAND5, ZFC3H1, ZFHX3, ZFP36, ZFP36L1, ZFP37, ZFR2, ZG16, ZGPAT, ZKSCAN3, ZKSCAN5, ZMAT3, ZMAT5, ZMIZ1, ZMIZ2, ZMYM2, ZMYM6, ZMYND12, ZMYND8, ZNF114, ZNF14, ZNF143, ZNF185, ZNF2, ZNF200, ZNF212, ZNF217, ZNF236, ZNF274, ZNF277, ZNF280B, ZNF281, ZNF311, ZNF319, ZNF324B, ZNF428, ZNF438, ZNF467, ZNF486, ZNF510, ZNF516, ZNF524, ZNF563, ZNF572, ZNF581, ZNF587, ZNF609, ZNF638, ZNF646, ZNF672, ZNF682, ZNF683, ZNF684, ZNF696, ZNF7, ZNF711, ZNF747, ZNF764, ZNF771, ZNF787, ZNF804A, ZNF821, ZNF839, ZNF862, ZNF93, ZNHIT3, ZNHIT6, ZRSR2, ZSCAN12, ZSCAN4, ZSWIM1, ZSWIM2, ZYG11A, ZYX

Column: Table_3.XLSX-MDD-BP_CRE_white-Table_S3_MDD-BP_CRE_white_module_genes
Caption: kME| > 0.8 to screen genes in tissue-specific modules (Supplementary Figures 2, 3 and **Supplementary Table 3**)  Click here for additional data file
Genes (149): ABCA5, ACSM3, ADAMTS16, AFG2A, AIP, AKR1A1, ALG5, ALKBH4, ANP32B, AP1S2, ARF5, ARFGAP1, ARHGEF6, ARMC7, ATIC, ATP1B3, ATP6V0B, BDH2, BICD2, BICRA, BRD3, BUB1, CAMK4, CBX7, CCDC28B, CCNG1, CDC25C, CLEC1A, COASY, COMMD4, COPE, COX6B1, CPSF6, CSRP3, CYS1, DIS3L2, DPH5, EEF1B2, EMG1, EML5, FABP2, FABP4, FAU, FLAD1, FNTA, FTSJ1, GORASP2, GPR75, GRHPR, GSTA1, GSTO1, GSX1, HDHD5, HRH4, HS1BP3, IFNGR2, IL4, IL5RA, IL6, INSL4, IRF6, IRS2, KCTD12, KCTD17, KIAA1586, KIF27, KLF10, L1TD1, LARP7, LGALS1, LMO2, LYRM4, MAP1LC3B, MAT2B, MBD3, MRPL20, MRPS18B, MRPS35, MUC13, NAGPA, NKX6-3, NTAN1, NUCKS1, PDE4B, PGAM5, PLCD1, PMVK, POFUT3, POP5, PUS3, RAB9A, RFNG, RIOX2, ROBO3, RPA2, RPL32, RPL37A, RPS14, RPS23, RPS6KA6, RRS1, SDHA, SEC63, SEMA4A, SERBP1, SF3B5, SLC16A10, SLC25A1, SLC25A3, SLC2A6, SLC35A2, SLC66A2, SNRPA, SNRPC, SNX5, SSNA1, SSR4, STK24, STYXL1, TANK, TBL2, TEX264, TFPI, TM4SF20, TMED1, TMEM120B, TMEM179, TPP1, TRAPPC2, TSHB, TXNDC9, UGT2B28, UNC50, USP28, USP34, USP44, VGLL4, VSIG4, XKR6, ZCCHC10, ZDBF2, ZNF320, ZNF324, ZNF354C, ZNF382, ZNF383, ZNF419, ZNF425, ZNF808

Column: Table_3.XLSX-MDD-BP_PFC_magenta-Table_S3_MDD-BP_PFC_magenta_module_genes
Caption: kME| > 0.8 to screen genes in tissue-specific modules (Supplementary Figures 2, 3 and **Supplementary Table 3**)  Click here for additional data file
Genes (654): AASDH, ABTB1, ABTB3, ACAD9, ACSL3, ACSS1, ADAMTS1, ADAMTS15, ADSS1, AGGF1, ALAS1, ALKBH2, ALKBH8, ANGPTL6, ANKRD9, ANKS4B, AP1G2, AP3M1, AP4B1, ARC, ARF3, ARHGAP18, ARL4D, ARPC3, ARRDC1, ARVCF, ASAP2, ATF4, ATG4D, ATG9B, ATOH8, ATP11C, ATRX, AXIN2, B3GNT5, B4GALNT3, B4GALT2, B9D1, BATF2, BBS2, BCAS3, BEND5, BIRC7, BMF, BRCC3, BRD7, BRI3, C1QTNF2, C1QTNF6, C1R, C1orf115, CABLES2, CALU, CAMTA2, CAPN12, CAPS, CASKIN2, CASQ2, CATSPER2, CC2D1B, CCAR1, CCDC14, CCDC17, CCDC27, CCL26, CCM2, CCNDBP1, CCNQ, CD109, CD59, CD99L2, CDC27, CDCA7L, CENPH, CEP15, CHCHD1, CHCHD4, CHD3, CHDH, CHORDC1, CHRDL2, CHRNB2, CHRNG, CIB3, CITED4, CLEC4F, CLPB, CLTC, CLTCL1, CLYBL, CMTM5, CNGA4, COG3, COL20A1, COMMD1, COMMD5, COMMD6, COMTD1, COPZ2, COQ10A, COQ5, COX6B2, CPNE5, CPXM2, CREB3, CRYGS, CSRNP3, CST9, CYB5D2, CYP2R1, DCST1, DDX20, DEDD2, DEFB119, DEFB123, DERL3, DGKZ, DHRS11, DHX33, DIP2B, DIP2C, DLG3, DMGDH, DMRTA2, DNAJB5, DNAJC16, DNAJC5, DNAJC7, DQX1, DRC2, DTNBP1, DUSP16, DUSP23, DYM, ECHDC2, ECM1, EDN3, EEIG2, EHBP1, EHMT2, EID1, EIF4E3, ELOF1, ENSA, ENTREP2, EPHB3, EPM2AIP1, EPS15, ERGIC1, ERICH1, EVC2, EXOC1, EXOC6, EXOSC6, FAABTP, FADS2, FADS3, FAHD1, FAHD2A, FAM107B, FAM169A, FAM184A, FAM20A, FAM3B, FAM3D, FAM78A, FAT1, FATE1, FBH1, FBXO15, FBXO32, FBXO33, FBXO39, FBXO43, FBXO8, FBXW5, FGD4, FGF12, FMR1, FOXN4, FOXR2, FRYL, FUCA2, FUT1, GALNT14, GARIN6, GCC2, GEMIN5, GFM2, GGCT, GGT5, GINS1, GLUL, GNB3, GOSR1, GPBP1, GPR108, GPR22, H2AZ2, H2BW2, HAGHL, HBS1L, HDHD2, HIBADH, HIPK4, HM13, HR, HSD3B7, HSP90AB1, HSPA13, HSPB9, HSPBP1, HTATSF1, HTR5A, HTRA4, IER5L, IGF2BP2, IGFL1, IGSF22, IHO1, IL17F, IL38, INPP5A, INPP5F, INSC, INSR, IRF2BP2, ISCA1, ITGA11, JAM2, JDP2, JSRP1, KATNAL2, KCNA7, KCNE2, KCNH3, KCNJ5, KCNJ9, KCTD10, KCTD11, KCTD19, KCTD6, KGD4, KIAA1191, KIAA2013, KIF2B, KIRREL2, KLF12, KLF13, KRT73, KRTAP10-11, KRTAP13-1, KRTAP19-3, KRTCAP2, L3MBTL2, L3MBTL4, LCN6, LDHB, LELP1, LENG1, LENG9, LHX4, LONRF1, LRATD2, LRRC25, LRRC58, LRRC59, LRRC8D, LRRFIP1, LSM10, LYG2, LYSMD2, LYSMD4, LZIC, MACIR, MAD2L2, MAF1, MAP3K10, MAPK8IP2, MBD3L1, MCM8, MEF2A, METTL9, MIB2, MID2, MIDN, MIER1, MINK1, MIX23, MMAB, MOCS2, MON1A, MORN3, MOV10, MRAP, MRPL14, MRPL21, MRPL27, MRPL30, MRPL43, MRPL45, MRPL54, MRPL55, MRPS10, MRPS26, MRPS6, MRRF, MT4, MTA3, MTRF1L, MUC12, MYBBP1A, MYO18B, N4BP2, NACAD, NDRG3, NDUFS2, NEFH, NEK10, NET1, NIN, NIPSNAP3B, NKAIN1, NKPD1, NLRP7, NMNAT1, NMNAT3, NOG, NOLC1, NOXO1, NPPB, NR3C2, NR4A1, NRM, NSMCE1, NSUN4, NT5DC1, NTNG2, NUDCD2, NUDT16, NUDT22, NUFIP2, NUMBL, OCIAD1, OLA1, OR2K2, OR8D2, OSBPL5, OSGIN1, P2RX7, PABPC1, PAK4, PAMR1, PANX2, PAQR7, PAQR8, PARS2, PCBD2, PCDH1, PCLO, PDE1B, PDE7A, PDHA1, PDPR, PEX11G, PEX12, PHACTR4, PHC3, PHETA1, PHF12, PHF13, PHF19, PHF23, PHLDA1, PHLPP1, PIGX, PINX1, PITPNB, PKD1L2, PKHD1, PKHD1L1, PLA2G12B, PLA2G5, PLAC8L1, PLCD3, PLCL1, PLEKHA5, PLEKHA7, PLEKHG2, PLEKHN1, PLRG1, PODNL1, POLE4, POLR2K, POLR3GL, POLR3H, PPFIA1, PPHLN1, PPIL1, PPM1K, PPME1, PPP1R12C, PPP1R3E, PRDM12, PRDM2, PRDM7, PRDX5, PRKACA, PRKAG1, PRMT6, PROKR2, PROM2, PRPF31, PRSS22, PSMA8, PTGES3, PTGR3, PTK2B, PTRH1, RAB14, RAB24, RAB2B, RAB3IP, RAD9B, RADX, RAMP2, RANBP9, RAP1GDS1, RARB, RASGRP4, RASSF6, RBM18, RBM22, RBM5, RBP2, RBP5, RBPMS2, RDH10, RFLNB, RIOK1, RLIG1, RNF135, RNF139, RNF166, RNF185, RNF20, RNF8, RNPC3, RPA1, RPL12, RPL18, RPL27A, RPLP1, RPS19BP1, RPS2, RPS6KC1, RPS9, RPUSD1, RPUSD4, RSPO1, RSRC2, RTF1, RTL6, RTN4IP1, SACS, SAMD11, SAT2, SATB1, SCFD2, SCYL1, SCYL2, SECISBP2L, SELENOK, SELENOO, SEMA3F, SEMA4B, SENP7, SESN1, SFN, SFXN3, SFXN5, SH2D3C, SH3BP5, SIN3A, SIRT3, SLC23A1, SLC25A36, SLC26A11, SLC26A8, SLC27A1, SLC30A7, SLC35A4, SLC35B3, SLC35D3, SLC36A4, SLC37A3, SLC39A14, SLC45A3, SLC4A9, SLC6A11, SLC6A18, SLC7A8, SLC9A9, SLU7, SMAD1, SNX19, SPAG17, SPATA19, SPINK6, SPMIP8, SPOCD1, SPRR2G, SRA1, SRXN1, SSBP4, SSTR4, STARD10, STARD3NL, STK11IP, STK31, SUGT1, SUMF2, SUSD1, SUSD2, SYAP1, SYCN, TAMALIN, TANC2, TAS2R39, TBC1D20, TBC1D22B, TCF15, TCF19, TCIM, TEKT3, TENT2, THAP8, TIGD1, TIGD5, TLNRD1, TLR9, TM2D2, TM7SF3, TMC1, TMC8, TMEM116, TMEM121B, TMEM126A, TMEM129, TMEM38A, TMEM59, TMEM59L, TMEM60, TMEM63B, TMEM67, TNFRSF21, TOMM40L, TOP1MT, TOR2A, TP53INP1, TP53RK, TPBG, TRAF7, TRIL, TRIM42, TRIM56, TRIO, TSEN2, TSGA10IP, TSLIG3A, TSLIG3C, TSN, TSPAN33, TTC19, TTC3, TTC5, TTYH3, TUG1, TUT1, U2AF1L4, UBA2, UBE2D2, UBL7, UBR1, UCK1, UHRF2, ULBP3, ULK3, UNC13D, UNC45B, UPP2, USHBP1, USP33, USP35, USP37, USP42, UTP15, VAPA, VEPH1, VIRMA, VMO1, VPS25, VPS29, VPS37A, VPS72, VSIG2, WASF2, WDR24, WDR54, WDR81, WFDC13, WFIKKN1, WNT8A, WNT9B, WSB2, WWOX, XAGE3, XG, XRN1, YPEL3, YWHAG, ZBTB2, ZBTB3, ZBTB4, ZDHHC12, ZDHHC2, ZNF101, ZNF2, ZNF326, ZNF33A, ZNF341, ZNF417, ZNF438, ZNF469, ZNF512, ZNF514, ZNF530, ZNF572, ZNF585A, ZNF616, ZNF618, ZNF624, ZNF644, ZNF653, ZNF660, ZNF709, ZNF875, ZNF92, ZNRF1, ZRANB3, ZSCAN12, ZSWIM1, ZSWIM6, ZYG11B
